Paper: PMC4460611
Source: Rummagene, which extracts columns of genes from supplementary tables. Genes are given as human symbols even where the study used another organism, and not in the table's order.

Column: 1755-8794-8-S2-S2-S1.pdf-47-MAP2K1
Caption: obtain a list of gene targets for each drug. There are 6,039 relations between **1**  Additional file 1Table illustrating the relations between drugs and targets  Click here for file
Genes (20): ABCB1, ADORA2A, ADRB3, CCKBR, CCR5, CRP, CTLA4, CXCR4, DNMT1, DPEP1, GBA1, GRB2, IL1B, ITGB3, MPO, NR1I2, TGFB1, TLR2, TNFSF13B, TOP1

Column: 1755-8794-8-S2-S2-S1.pdf-49-CYP19A1
Caption: obtain a list of gene targets for each drug. There are 6,039 relations between **1**  Additional file 1Table illustrating the relations between drugs and targets  Click here for file
Genes (22): ADA, BCHE, CYP19A1, DDC, GABRB1, GABRB3, GLP2R, GUCY2C, HNMT, IL6R, KCNJ8, MAOA, MPL, MTOR, NOXO1, NRP1, PTH1R, S1PR5, TERT, TNFRSF8, TRDMT1, XDH
